Paper: PMC10558763
Source: Rummagene, which extracts columns of genes from supplementary tables. Genes are given as human symbols even where the study used another organism, and not in the table's order.

Column: zgfazz-26-8-591.nxml--Variable
Caption: 剔除生存时间<30 d和临床数据缺失的样本，剩余472例患者纳入分析，使用单因素Cox回归分析筛选出284个具有预后作用的mRNA，再将上述mRNA进行Lasso-Cox回归分析，最终确定13个独立预后mRNA构建模型（图3A、图3B）。其中，MTMR12、TP63、CRYBG3、PDIK1L和UBR2为LUAD患者预后保护因素，CAMSAP2、ARL17A、MAML2、C5orf24、SLK、HNRNPR、NUP50和STX17为危险因素（**表1**  本研究通过数据分析鉴定的13种CRGs的多因素Cox回归分析MTMR12TP63CAMSAP2ARL17AMAML2CRYBG3C5orf24SLKPDIK1LHNRNPRUBR2NUP50STX17
Genes (13): MAML2, MTMR12, NUP50, TP63, UBR2, CAMSAP2, HNRNPR, STX17, ARL17A, C5orf24, CRYBG3, SLK, PDIK1L
